Paper: PMC8543798
Source: Rummagene, which extracts columns of genes from supplementary tables. Genes are given as human symbols even where the study used another organism, and not in the table's order.

Column: 12916_2021_2123_MOESM2_ESM.docx-3-Target
Caption: external validation cohort were collected from subjects from three institutions, including 38 CRC and 1**2**  Additional file 2: Table S1. Clinical characteristics of the SYSUCC cohort. Table S2. Clinical characteristics of the external validation cohort. Table S3. Clinical characteristics of the SZ CRC screening cohort. Table S4. Primer and probe sequences for quantitative real-time PCR of methylated DNA markers. Table S5. Primer sequences for quantitative real-time PCR of bacterial markers
Genes (8): NDRG4, BMP3, VIM, MAL, ITGA4, CNRIP1, SDC2, ACTB
